Paper: PMC7749178 (part 1 of 2)
Gene lists read by software from the paper's tables and supplementary files (Rummagene). Names were converted to human gene symbols, whatever the organism studied; row order is not kept.

Column: 41467_2020_20225_MOESM9_ESM.xlsx-T7_-_Master_regulator_lists-CRC_Viper
Caption: 9; MES: 16; RTK I: 4; RTK II: 9; Fig. 3e and Supplementary Data **7**  Supplementary Data 7
Genes (39): SOX9 MYCN PKNOX2 IRF2 NR2E3 TCF7L2 TFCP2L1 NFIL3 MAFB MITF FLI1 ZBTB7C HES1 FOXD2 NR3C2 RXRA SOX4 ONECUT1 FOXO1 NR3C1 SREBF1 LHX2 KLF4 KLF3 SOX14 IRF8 SOX2 KLF13 STAT3 JUN TCF4 SOX10 GLI2 EGR2 NR4A2 MEF2D CEBPA HIF1A TEAD1

Column: 41467_2020_20225_MOESM9_ESM.xlsx-T7_-_Master_regulator_lists-Consensus
Caption: 9; MES: 16; RTK I: 4; RTK II: 9; Fig. 3e and Supplementary Data **7**  Supplementary Data 7
Genes (11): TFCP2L1 SOX9 NR3C2 FLI1 GLI2 MAFB MITF CEBPA HES1 SOX10 MYCN

Column: 41467_2020_20225_MOESM14_ESM.xlsx-T12_-_GSEA_signatures-Unnamed_1
Caption: our subtype-specific gene signatures, from which we selected only the tumour-specific genes (Supplementary Data **12**)  Supplementary Data 12
Genes (50): RUNX1 IL7R COL5A1 VDR PI3 RGS2 COL1A2 SPAG4 CDCP1 RAB27A BACE2 CD72 GPRC5A RAC2 SYNGR2 TNFAIP8 ITGB1 IER3 COL15A1 PTGS2 SLPI CNN2 BCL3 THBS1 GLIPR1 NDRG1 FTL ACP3 LY96 BNC2 S100A11 CTSC PLAUR CYP1B1 NNMT TGFBI LUM ANPEP CAV1 COL3A1 LOX MMP7 PRSS23 IL6 CTSB SDC1 P4HA2 RARRES1 COL1A1 ARPC1B

Column: 41467_2020_20225_MOESM14_ESM.xlsx-T12_-_GSEA_signatures-Unnamed_2
Caption: our subtype-specific gene signatures, from which we selected only the tumour-specific genes (Supplementary Data **12**)  Supplementary Data 12
Genes (50): RBCK1 PPARGC1A TJP1 SEPTIN11 SLC3A2 EFCAB14 BCKDHB ACSBG1 POLRMT NPEPL1 EYA2 SLC20A2 PHKB ELOVL2 DGLUCY ACSL3 PLCE1 VAV3 SOX9 UPF1 SPRY2 GRIK1 PAX6 MYO5C NCOA1 CDH4 PLCG1 GATM CST3 FGFR3 ZFHX4 MEOX2 TYK2 CTNND1 ZHX3 PNPLA6 USP8 ABLIM1 LHFPL6 DTNA ZNF45 SLC4A4 STXBP3 BMAL1 PTPRA DENND2A BBS1 MLC1 SALL1 RASGRP1

Column: 41467_2020_20225_MOESM14_ESM.xlsx-T12_-_GSEA_signatures-Unnamed_4
Caption: our subtype-specific gene signatures, from which we selected only the tumour-specific genes (Supplementary Data **12**)  Supplementary Data 12
Genes (247): NAA40 RPL39L HDAC2 DPY19L2 IRX2 EPS15L1 CTNNB1 XKR9 MTMR10 DGKI SLC39A6 TICAM1 PACC1 CIRBP QNG1 HEXIM1 PLS1 PDE6A CDAN1 RFX2 ACADL GSTA4 ZIC2 CDC42EP3 SLC25A29 SLC35B1 ATP6V0A4 SLC25A20 TMEM45A SRPRB BCL2L12 FHIT TRIP6 TRPC4 GALNT13 LNP1 CDH19 CEP97 ATP6V1E2 GPR156 SOX10 STK36 TRIM56 ZIC5 GRB14 ABCD4 SLCO5A1 ACIN1 CA10 TM4SF1 IL1RAPL1 UGT8 BAMBI GARIN5A RNF2 CHD2 RAB9B ENPP4 BMP8B GABRA3 CCNG2 PDE8A CHML EML3 RAB33A PATE2 ZNF620 CTHRC1 NUMA1 GDF6 FRZB INAVA ZFHX4 TMEM221 TMEM212 FOXN2 ZNF679 ACAA2 MOV10 MMP16 CORO2A POPDC3 RIT2 SLC1A6 RASL11B TEP1 KCNS3 ULK3 AFAP1L2 NADK ARSD DBP PGRMC1 ARHGAP28 POPDC1 ARG2 CNOT12 KY MPZ FAM89A UGDH NOD1 SLC44A5 DNM3 TECRL SCN3A COL9A1 SLC67A2 ATP10B ALCAM ZNF697 GPR155 OSR1 GRHL1 ZRANB3 PLAAT1 TBX5 RFPL2 ULBP2 PKIA MPZL1 DPF2 NIPAL1 PRELID2 PODXL2 TTF2 C12orf75 TMEM169 NFYA C19orf44 ZFHX3 PCDHB15 ARF4 SNX22 LRCH2 ZNF281 TBX3 RREB1 MAN1A2 LSAMP ZNF35 WHAMM ERBB3 RAB38 PNPLA2 B3GNT7 LEPROTL1 PRSS35 MDGA2 PLD2 BBOX1 ANKRD7 BZW2 TEX11 GRIK2 GPR17 ZNF217 L1CAM ZFPM2 ATCAY RGL3 STK32B CTNND1 LPAR4 RNF144A PPP2R3A EPHB4 SIX5 ULBP3 CEP135 ARHGEF16 UGT2B7 ZFYVE1 OTC LHFPL3 GPR63 COL11A1 FAM20B FLT3LG GPR85 DCT MEX3B SLITRK6 CHPT1 SLC1A1 ACAN LGALS8 DPF3 RBP1 TTC3 EDARADD PLAT RAB3C KLRC2 ODC1 ZNF425 PARD6G SAFB2 PTP4A1 TOM1L1 PDE10A CLGN ZC4H2 ATRX ERMAP KCNH8 PROM1 NME1 FBXO17 TDRKH NFIC GRID2 PTPRO ARHGEF10L CENPV ZNF649 LRRTM4 HAND2 LTBP3 SCUBE3 RGS8 LRP10 BCL11A SLC16A14 GNG2 ONECUT2 CPSF7 NXF1 SOX9 EMP2 TMEFF2 ZNF669 NANOS1 WFDC2 PIPOX ZNF592 TMEM182 OBSCN OSBPL3 SCN9A TRIM71 GFRA1 PFN2 GASK1A ZNF135 RALGPS2 MOSPD1

Column: 41467_2020_20225_MOESM14_ESM.xlsx-T12_-_GSEA_signatures-Unnamed_5
Caption: our subtype-specific gene signatures, from which we selected only the tumour-specific genes (Supplementary Data **12**)  Supplementary Data 12
Genes (798): GRB10 LDB1 ZNF582 SIX5 SSH3 ZNF527 GDI2 TOM1L1 FAM107B AIM2 LDLR SH2D4A BAG5 C19orf44 TRIM5 GRIK5 ZNF43 ATRN ZC4H2 LFNG KBTBD2 RAB9B GDNF DMPK HAPLN4 ZNF485 ZNF587 LGALS3 STAM PPP5C ZFP64 OAZ3 TBC1D20 ZNF222 ZNF473 KLHL29 ANO7 PACSIN3 DPP9 KLHL4 IRX2 SALL4 JAG1 TTYH3 ZNF460 ZNF875 LRP12 RHOJ SP4 TRPM3 AGMO ZNF317 KCNH8 ATG2A ZNF613 MED12L ZNF227 ZNF791 FZD5 TGIF2 MECOM PTGFRN BLOC1S3 ALDH7A1 HEPACAM ZNF626 VAV3 PTPN21 SFMBT2 BDH1 ZNF565 MED29 EPAS1 HSPB6 ZNF548 ACSBG1 ACSL3 PFN2 MTPAP ZNF561 CCND2 DPY19L3 PABPC1L AURKC FOXC1 ZNF580 ZNF780A RHCE DHX34 ADAMTS15 TMEM161A PLCD4 MACROH2A2 ZNF557 PHF12 GNG11 ZNF155 COX15 EHD2 ZNF506 ZNF266 U2AF1L4 ZNF576 ARSJ COL11A1 AP3D1 KLRC3 C19orf47 PDGFA DAG1 SSBP2 EPHB4 FOXRED2 UPF1 FBXW9 ZNF446 PTPRA MEOX2 PAK4 ZNF585A NPAS3 ZNF835 CLGN ZFP28 TDRKH XPNPEP1 ZNF699 TAGLN2 SPRED2 ACACB ZYX ZNF470 ZNF223 ZNF573 INHBB FKBP10 ZNF567 PCIF1 ANXA5 S100A13 ZNF700 CYTH1 FABP7 ZNF574 FOXG1 ARC ADNP2 RBM43 FHOD3 EHF YJU2B ZNF230 PCDH15 EFEMP2 PPP2R1A MAP2K7 CITED2 PLEKHG1 NPEPL1 TOX3 ZNF783 SCAMP4 SGPL1 SHFL SHOX2 ENTPD5 MEGF11 ULBP3 ANKK1 MYH15 ZNF283 NCOA3 ABI1 FBLN7 ZHX3 NES PRPF18 HEATR4 VKORC1L1 DMRTA2 LRRC34 OLFML2A PHF19 RNF207 CNOT3 ZDHHC23 ALDH1L1 CSMD3 ZNF226 MED16 POU3F2 PSRC1 EMP3 OSBPL3 MRPL4 RBPMS2 RAB34 TNFRSF19 KLRC2 ANKRD7 P2RX7 TBX2 CPNE4 CCDC9 BMAL1 GATM LRFN3 OR4N2 RPP30 KHNYN ARHGAP28 ZNF383 ECD ITGB8 MAP4K3 ZNF14 EXOSC1 SLC44A1 ZNF250 ADAM19 TM9SF1 ZNF628 JUND HES1 ZNF844 IRGQ SCN11A EYS ADAMTS3 FUBP1 ZNF217 ARHGEF26 NFKBIB ZNF324B ZNF773 NFIX ZNF543 SIN3B SLC2A10 LENG8 ZNF146 KIN GLI2 ALDH18A1 TDRD12 LAMB2 PCDH19 FHIT NUDT19 CCDC97 NAPA SLC27A1 RNF24 CLPTM1 SPRY2 GARRE1 MCC MZF1 FAM89A ZNF749 EIF3K EFCAB5 RDH13 CIRBP DOCK6 TOR1AIP1 ZNF780B ZNF805 CLCN2 SOCS2 NMNAT3 ADAMTS18 DPYSL5 CUTC PTBP1 ZNF136 MAP1LC3C SKI FCRLA RNF216 MBOAT7 EXTL3 SLC44A2 ZNF235 CDH2 RAB33A PRPF31 ANXA9 PTPN14 ZNF528 HSPBP1 EPHA2 ZDHHC16 ZNF583 DGKI DENND2A ZNF529 DENND2B DAPL1 KDELR1 FBXO46 CDH4 POLR1G MYPOP IL1RAP PDE7A MRPS16 ZNF211 GNAI1 NHSL1 ZNF160 RSU1 SALL1 ARMC9 TRIP4 TRIB2 ZNF181 SHROOM3 CCDC61 MAU2 ZNF551 SUPT5H GYS1 MYH14 SAMD4A CDC42EP4 ZC3H12B SNX22 ZNF497 MIER2 POPDC1 AKT2 ZNF584 ZNF284 ZNF530 PARP8 ZFP30 PCSK6 EPB41 ZNF571 GRHL1 RANBP3 COL25A1 GSK3A FAM13C SLC25A16 ERCC2 ZNF221 SSH2 PEPD PAF1 SOX9 ZNF568 THEM4 MEX3B DPF3 POLRMT TRAF6 TMEM209 PNKP ZNF560 SORBS3 USP42 ZNF615 DNAJB5 SLC35E1 CSTPP1 ZNF350 MSRB2 IPMK DCHS1 TM9SF4 NUDT16 LRCH2 ELOVL2 SLC1A6 DOCK10 SLC1A1 ZNF253 KHSRP MKNK2 SWAP70 FBXO17 NFIC EGFR SYDE1 ZNF175 ZDHHC11 CDC42SE1 SPHK2 SMARCA4 MLC1 ACSS3 NOS2 KLF16 RBAK QTRT1 VTI1A ZNF836 ARHGEF18 RNF180 KLF15 ZNF419 ZNF790 CCDC86 TYK2 CORO2A AFAP1L1 P2RY1 SYMPK KIAA1614 ZNF558 EPC1 TMEFF2 P2RY11 CDNF TMEM158 ZNRF3 CA10 CHMP2A AKAP8L BASP1 ZNF772 TMEM221 TMEM216 TFRC FBXW2 TLE1 SDC3 ZNF765 FBXL7 RRBP1 MEGF8 KCNE4 FMNL2 ZNF793 EPN1 SLC10A4 VRK3 ZNF12 SNX21 OSBPL10 FRMD4A RANBP17 ROBO2 ZNF441 RCAN3 SYT6 PIPOX CHST14 SIPA1L1 ARHGAP22 NUDT5 ZFHX4 ZNF507 TBC1D17 ATP6V1E2 DOCK11 ZNF814 FKRP SLC1A3 ZNF581 RBCK1 ZNF17 CDCA7L EVC2 ZNF614 DUSP4 ZNF135 ERBB3 EYA2 CMTM5 FBH1 PNPLA2 ZC3H4 CUX1 BCL2L12 FBXL12 KRI1 VN1R1 GFRA1 PABPC3 IGSF5 POFUT1 ZNF44 AP1M1 ZNF331 U2AF2 SULF1 SLC27A5 ZNF347 TEAD3 ATCAY GPATCH1 SMG9 NSUN7 TULP1 EMILIN3 DOT1L RFX2 PLSCR1 ZNF554 FBXO15 MEIG1 AEBP1 C1orf105 ZNF606 MAVS ZNF180 SIPA1L3 RAB3D OAS3 NUP62 TRIP6 RAB3GAP2 ZNF611 LSM14A PRR12 WIZ AKAP8 SMO ANO8 CTH LAMA5 MPV17L SP8 MRI1 ZNF225 DNAH10 ERCC1 RAVER1 UBOX5 RAB11B LRP4 ZNF433 TMEM140 MAP1LC3A GALNT13 GRAMD1A PDCD2L SPRY4 TICAM1 TMT1B ZNF329 BCKDHA PNPLA6 GRIK2 ZNF320 SUGP1 ZNF248 SVIP F3 ZNF566 GATAD2A ZNF45 AKT1S1 TNPO2 ZNF526 BCAM ZNF124 PDZD2 HOXB3 KDM4B TMEM237 SGCD RAP2A ALCAM ETV5 SEC61G HAUS5 TACR1 CDK6 ZNF480 CEP89 PRKCSH PPARGC1A TRMT1L SCUBE3 XRCC1 MDGA2 NSUN6 TNRC18 KANK2 TMEM154 NCAM2 SATB2 LATS2 MYO10 ZNF804A REXO1 NAT14 HEXIM1 PPAN SAFB2 MEIS1 SLC4A4 SOBP PMP22 STRN4 SLCO5A1 SCN3A ATP10A ZNF829 TRPC1 ARG2 DCT DEDD2 ATG4B RNF217 CADM3 PLEKHA4 IL1RAPL1 LPAR4 ARSL CGNL1 B3GALT1 ZNF570 YAP1 ENPP4 ZNF766 ZNF677 ERF SNRNP70 CACNA1E ZNF420 EHHADH ZIC2 RFX5 NUCB1 SUN1 FLT3LG ZNF83 ZNF324 ZNF432 OTC CEBPG SCN1A ZFYVE21 RNF150 PDE7B ZNF426 EPS15L1 FBXW10B SEMA6D CC2D1A TRIM56 ZNF461 GRIK1 ATP5F1D PCSK5 MED25 ZNF132 SAFB CLASRP RALGPS2 ZNF701 ARSD MIDN ZBTB7A ARAP3 KLRG1 MYADM MLLT1 ZNF134 SLC44A5 CDC123 ZSCAN5A DRG2 FKBP9 FERMT1 ZNF260 ZNF333 SCAF1 MICU1 PRKD2 RICTOR PPP2R3A OPA3 ZNF71 IGDCC4 MRC2 TLK1 KLHL26 GALNT14 CIC SFR1 TIMM44 LRATD1 BRD4 GPI SPRY1 RHBDF1 SLC16A7 CXXC5 ZNF471 ATP13A1 GAS1 ZNF492 SLC25A23 SMYD3 SUGP2 ETV4 DCAF15 GCDH PTDSS2 TRIM28 TRIP10 FAM149B1 HSPA14 FZD7 CDH6 PLCG1 ABI2 MARK4 ZNF569 ZNF549 ZNF444 HS3ST3B1 PVR HNRNPUL1 FGFR3 ZNF681 ZNF579 ZNF616 DMWD SEMA6A FBXW10 CORO2B RFX1 RIN1 NXN GABRA3 DCLRE1C ZNF264 FERMT2 PDE10A MYO5C NR2E1 GTPBP4 ZNF585B SPRED1 GRWD1 TEAD1 DLC1 IRF2BP1 MED26 ZNF254 EVC BOC DEPTOR CACNA1A GTF2F1 SORCS3 PGPEP1 LENG1 ZNF20 B3GNT5 ZNF417 CDH23 KLRC4 ACTN4 BCKDHB FGFRL1 MAB21L1 F2R ZIC5 RPS16 NOTCH3 RUVBL2 SCRN1 SHISA2 DNM3 STK36 GPR85 FIZ1 ZNF521 KCNK3 CREB5 UNC45A ZIK1 UGT8 CHERP ZBTB45 RAD23A XKR8 CLIC2 ZSCAN22 PALM2AKAP2 PILRB ZNF776 PDPN ZNF841 ATP10B SH3GL1 IRF3 ZNF416 MYO9B TMEM131

Column: 41467_2020_20225_MOESM13_ESM.xlsx-T11_-_RTN_results-gene
Caption: expression signatures (Supplementary Fig. 2 and Supplementary Data 10), and used these to identify **11**  Supplementary Data 11
Genes (117): BNC2 SPI1 TFE3 WIZ CEBPB MYT1 ZNF45 ZFP36L2 NFKB1 STAT5A ZNF394 RFXANK KLF10 NFIC DACH1 IRF9 ZNF623 ETV4 TFAM ZNF574 MEIS1 MEOX2 VDR ZNF34 CAMTA1 ZNF324 ZNF227 FOXF2 ZNF587 MITF CEBPA BACH2 NR0B1 SOX10 GLI2 ZFHX4 IRF1 NKRF ZNF576 ZFPM2 ZNF580 NR2E1 SOX12 ZNF43 BCL11A ZNF711 NFE2L3 TFEC FOXC1 MXI1 GMEB2 TEAD3 IRF8 AHR BATF ZNF74 TCF3 TBX2 ZHX3 CREB3L1 THRA TFCP2L1 FLI1 SALL1 ZFP37 MYT1L ZNF12 MZF1 MAFB FOXF1 HES1 ASCL1 IRF5 OSR2 SOX9 ZNF239 LYL1 ZNF248 ETV5 HSF2 FOSL2 RUNX3 HOXA5 SATB1 ZNF134 JUND PLAGL1 ZNF37A ZNF184 ZNF250 ELF1 IRF3 ELK3 MYCN RBPJ ZNF432 MAF HLX VAX2 ONECUT2 ERG FOSL1 POU3F2 SOX3 SNAI2 ZNF217 SMAD9 NPAS2 ZNF32 ZNF609 DLX5 ZNF292 IKZF1 MYB BMAL1 EPAS1 BMP2

Column: 41467_2020_20225_MOESM12_ESM.xlsx-T8_-_Limma_subtype_signatures-IDH
Caption: predictions. We defined glioblastoma subtype RNA expression signatures (Supplementary Fig. 2 and Supplementary Data **10**)  Supplementary Data 10
Genes (1183): RANBP17 SEPHS1 PDE8A HPS1 ANKRD26 SLC44A5 EFEMP2 HEATR4 PERP FKBP9 MPZL2 C1QL1 RCCD1 TENT5B PLCD4 SPAG17 CCDC7 PTCHD4 NSMCE4A NUDT5 ACAA2 SLC25A24 ZNF572 MGAT4C NACC2 COL4A2 P3H4 RIPK1 RBPMS2 GPR156 RASSF4 USP43 CTF1 VHLL WAC SOCS1 PRDM1 DAG1 BCL3 WBP1 FBXO17 OLFML1 LGALS3 QPCT PRSS55 STON1-GTF2A1L VKORC1L1 S100B RAP2B SYDE1 POLR1D PRPF18 TAF5 TEAD3 ZMYM2 RAP2A BEND7 HSD17B1 GLUD1 AKAP6 MAP1LC3C ZNF397 ANKRD36 CDC123 FLNC PLIN3 CAST MYH9 MAP3K4 RPP30 LACTB2 FCHSD1 CDH5 ITGA1 ZNF638 ZSCAN26 PDE7B SNAP91 FRMPD3 NMNAT3 BDH1 ACKR3 FSCN2 WWTR1 FKBP5 MAPK8 DLG5 CNTN3 KLRC2 HSPG2 OSMR UBAP1L ACBD5 P2RY2 MECOM DNAAF5 MTARC2 PINLYP TMEFF2 SH2D4A METTL24 SMAGP CCDC8 SLC27A1 PCID2 PARD3 MICU1 MLLT10 ZNF25 AP1S3 CDNF RAB34 CPPED1 EYS DPY19L1 SIRT1 RBM17 VIPR2 IGFBP5 SPCS1 DLL1 ELP1 LCLAT1 OGDH STH NRG3 SPAG4 RBP1 FABP7 CIMIP2C NOL4 DDX3X TMEM220 SKOR1 CSKMT KIAA1143 CFAP45 ARL5B NUCLEOLIN AP2A2 LRRC49 GNG12 TMEM154 ACTG1 ARSB SLC1A6 GAMT ARPP21 DENND2A TMEM33 GRPEL2 HERC1 PGBD1 ZNF860 TMF1 FKBP14 PRTG ERAS TM9SF4 HSP90B1 ME1 LATS2 DOP1A RAB3D BAZ2B KCTD21 KIAA0408 GPR3 EMILIN2 MT3 CWF19L1 ACADL OPLAH PCMTD1 ADPRH CD9 TRIP12 COL5A2 PHETA2 MRPS16 RBM4 IL33R RHBDL3 LAYN DHRS2 STAMBPL1 DDB2 SDC3 MARCHF8 ACVRL1 R3HCC1L RNF112 RBM3 CCDC141 SEL1L3 LDHA EIF4G2 FOXL1 SARNP HDLBP CDH6 WNT2 COX15 LRRC37B RLBP1 G0S2 DCUN1D2 TIA1 NSUN5 RAB8A SMPD1 KLHL26 CDC42EP4 GSAP CHUK FAM86B2 HS3ST3B1 MAGEC3 ZNF609 CPD VTI1A ZMAT3 TEX26 XKR9 NSUN7 WDR82 MEST CXCR4 CCDC180 EIF3K TRANK1 RAB9B NBEAL2 TCEAL2 RICTOR TPP2 SMIM15 LEF1 FERMT1 P2RY1 MMP2 ULBP3 FRA10AC1 ARMCX4 RFT1 FGFR1 HFE CUL7 UBB SRPRB ARSL STARD10 SMPD3 MYCL PELO RHOA ARSF NUP210 PDE6B PODNL1 STAM SLCO5A1 KCNH8 POU2F1 USP4 SUV39H2 OLFML2A TRPV4 IZUMO1 PABPC5 NT5E PPIC LRATD1 RBM24 LRRC9 REPS2 SLC35G2 METTL3 CMTM3 KCNJ9 EDA2R TRIM59 ARHGEF28 CBLN3 TPPP3 GRHL1 EXOSC1 GALNT14 MTPAP FAM241A ZNF22 SWAP70 C5orf15 RYBP CCAR1 KCNH1 RGN GNB3 BCL7B CCDC88A CNMD ZSCAN16 STAC2 RAC1 VAV3 SYNJ2 PMEPA1 SMIM10 ITGB8 LSM14A RAB33B SGIP1 RPL39L PARG SCAPER TASOR2 SCART1 ARSJ ICAM3 SLC35C1 SORBS1 CA5B ADORA2B TOM1L1 TIMM10B ADAMTS20 GALM XPA QNG1 WDR70 COQ8A FXYD2 EPAS1 LPCAT1 GALNT13 SHPRH EHD2 TLCD1 TRDMT1 C8orf44-SGK3 FAM3C CD151 NMRAL1 PABPN1 DES ADORA2A CLDN1 FN1 SFPQ MCF2L2 ENO4 PPFIBP1 FUCA2 EXOC6 RGS9 PIR CLCN2 BLOC1S3 PRELID3B UPB1 ARK2C TMEM221 RPP38 WWC3 C1orf105 ATL1 SLC43A3 RAPGEF4 ADK APOBEC3F COQ10A DSE PTPRG CCDC9 ZRANB1 SARDH F3 CD302 LRRC59 ELOVL5 KLHDC2 POLR3A CEP112 TNFRSF10B MDGA2 GPR137C CNGA3 MDK ANKS6 FAM114A1 DNM3 ACSS3 BCAT1 LIPH REC8 AEBP1 PPP1R3D EMP3 CLEC4F PPCS ALDH1A2 MOB3A OSBPL10 ANXA2 KCNB1 GALNT5 PTBP2 KLF4 MAB21L1 PLOD3 OGT CENPV SHFL CD248 KIAA1614 H1-3 TOX3 BMP2 SLC25A16 IFITM3 PPM1J CAVIN4 IQSEC1 GTPBP4 BRD7 CUL2 GLYATL2 TVP23C IFITM2 PDIA6 FABP5 LOX TMED7 LIMD1 LRRC1 RAB11FIP5 ABHD14B NET1 KLF8 ZNF251 IL1RAP NSD3 OR4N2 CHCHD10 MKX HPDL MT1F LRRC4 CCDC17 RARRES1 H1-1 LRRN4 TMEM26 C16orf89 SPMIP4 GOLGA8A SLC12A2 FAM221A SSH3 PLS3 SYT6 TTC12 AKT3 ABCC5 NDST2 HES1 EPHA2 DOCK6 NES OR13A1 RDH13 SLC35F6 AGO3 CDA KIZ GYS2 KLHL13 DNAJA4 FAM133A SYCP2L SERPINB6 EVC TMED9 GLIS1 JMJD1C TKTL2 INVS PYROXD2 BMPR1A RFX8 FLT1 GDNF DRC1 NEK8 CERS3 ETV4 ZNF782 CARD19 GRHL3 PMP22 LASP1NB AGO4 PDE8B TFAP2E DNASE1L2 SEPTIN11 DLC1 KLRC3 SUPV3L1 ADGRL2 ADAMTSL4 HCN3 PLP2 PTGFRN GRB10 HDAC7 SERTAD2 NID1 TMEM209 DRAM1 ZNF133 PDGFA CNKSR1 CD164 NDFIP1 TNFAIP6 PRPS2 TRPM4 C1QTNF1 LAMA2 ATXN7L2 RUFY2 IL20RA OPHN1 GPR4 HVCN1 DUSP4 FBXO39 ATP6AP2 RIN1 AGAP5 DMXL2 CBLN1 MIPOL1 DNAJC9 C1QTNF3 STMN4 PLPP4 FZD4 CALU TMBIM1 PLEKHF1 RFESD NEMP2 CCNY AOX1 ADAM33 RGS22 EVL PIK3C2G TMT1B ITGA6 FHIP1A ARSD SEMA3F ELK3 JHY MKRN3 NCSTN TNFRSF13C TRIB2 TIMP1 SOD3 LGALS8 SAMD11 MTERF2 ADGRE5 ZC3H8 SPHKAP SPRED1 TGIF2 MEIG1 BCAP31 GYG2 AIM2 CHI3L1 ETV5 TAGLN2 FGFRL1 COL4A1 UBE3D GDF15 IGFBP1 TBC1D30 KLF16 DEPTOR P4HB IMPACT YME1L1 IQGAP1 ZNF585B RBM20 UACA C9orf85 ACACB VSIG1 SLC35A2 CNDP2 UGGT1 SPRY4 CSMD3 SEC61A2 H2AJ ME3 ZSCAN23 NUDT4 SERPINH1 MAPK10 PLA2G5 NPIPB6 SLC25A21 SATL1 PTPN14 PLA2G4B IGFBP2 RHCG OSGEP PHYHIPL LIMS1 MAP1LC3A SLC25A20 JMJD7-PLA2G4B ACSL3 DERL3 MAP3K20 ZNF37A RRBP1 GPX8 ZNF236 ITGA5 C20orf204 TAGLN FLOT2 ANXA5 NUCB1 BRWD1 SHROOM1 COL16A1 ZNF521 ASAH2B CTR9 MINDY3 ANO7 GUSB FAM13C CCSER2 FAM120A GYS1 ADAM22 PGAP2 ERBB2 ZCCHC18 NPIPB9 EOGT CD58 C3orf80 SHD FBXO4 OR4K2 CHST9 RBM12B MAGED1 DRG2 NEUROD4 SNX9 ALG1 ZNF804A PTN THNSL1 MSS51 ARHGAP12 GPNMB C14orf93 AQP5 DCAF8 JADE3 MYL9 PIGB CYP2E1 JRK EFCAB5 TET1 ZNF510 PCDH15 CFAP90 S100A13 SMOC1 DGKI FGD5 TFDP2 MNAT1 HDHD3 MSRB2 IPMK LDB1 CHID1 DYNLT3 LGALS1 GALC XK ASB13 PDLIM4 LAMC1 ATP6V1G2 RHOF OSBPL1A NKAIN1 TMEM177 SEC31B MLEC UPF2 JMJD8 EPC1 DAW1 MARVELD1 RINL TFAM SLC22A15 EOLA1 DNA2 FAM149B1 CUX2 FAM241B ZNF518A FKBP10 NOTCH3 ATP8B1 NMT2 LMNA PITRM1 CPEB2 LCOR AMY2B ANKRD16 TTC38 GLMP FBLN7 BANK1 YPEL4 FMOD GGT5 NETO1 COL1A2 UBR5 FAR2 RSPH9 YDJC GNG11 EYA1 IGFBPL1 FBXO27 MPV17L KLHDC9 CALHM5 MYADM ATRX SLC35E1 ALDH7A1 RALB CYP2S1 STAC PPL GALNT3 BZW1 CMYA5 TP53BP1 STOX1 CREB3L1 SCN9A MYL12A TMEM192 EPS8L2 NDST4 MSN COPG1 CTNNA1 SFMBT2 TAF1D LAMB2 USP3 ADAMTS15 RAB36 LGALSL PLAT PCBP1 NAA40 FTCD MCC CYB5R2 PDLIM1 VCPKMT THBS1 NAGS ATP6AP1 OSGIN2 DDX50 XKR8 CYP21A2 DUSP26 MYO9B BCL7A PRICKLE3 SCRN1 GRIK2 KLF11 BGN KDELR1 NUDT19 SHROOM3 PTP4A1 STT3B CABCOCO1 DOK1 PLAAT3 ARF1 MRC2 MDFIC PDSS1 PTDSS2 GOLGA6L2 FER1L5 ABI3BP HIF1AN SLC25A28 CCDC85A B3GNT7 CTNNB1 SH3GL2 H4C16 CYP27A1 HEBP1 PRLHR VSX1 PKD2 TVP23C-CDRT4 TTYH3 TSPAN4 WDPCP RBM4B CCDC62 ULBP2 PDE12 TNFRSF1A FNDC3B RPS6KA2 ANKRD36C PHF21B POM121 ARAP3 HSPA14 RALGAPA1 KCNE4 CCDC178 PDGFRL PACSIN3 LITAF MYD88 ATOSA GNA12 LRTM3 PTK2 TAPT1 CHST6 RFX5 RPRM ZNF438 DCLRE1C CPQ BTAF1 PRKCSH CALD1 VASN TOGARAM2 CTHRC1 CDHR1 RHBDF1 SPON2 TRIM5 APOBEC3D WFDC2 CNTF PRTFDC1 YWHAG RUSC1 EDRF1 ACTN4 LRRFIP1 ANKRD36B TXLNB CAV2 IKBIP KLRC4 WDR37 KIFBP DHTKD1 PHKA2 ERGIC1 STK10 MT1E PSMD13 KDELR3 MAGT1 STEAP1 GSTP1 HMX1 CGNL1 TRIT1 VEGFD ABCA5 LDAF1 PARP6 NKD1 CAPNS1 THBS2 MEOX2 OTOGL FAF2 WAPL GRAMD2A EIF2AK1 EMP2 F2RL2 SKI CEP83 ZNF711 MEGF10 OPA3 ZSCAN29 SLC2A1 DSCAML1 POGLUT3 OTP ANGPT2 ERCC5 SIAE MAP4K5 GSTK1 GLI3 MATCAP2 NUP98 PRPF39 GARIN5A CLASP2 SSR3 KLF9 COMMD3 MAOB SPRY1 TMEM248 ZNF248 C2CD5 WIPI1 RAP2C HSF2BP PNPLA4 NUDT16 PCBP3 DMRTA2 SLC39A7 ZNF33A PDIA4 EPB41 LRRC34 CADM1 CYB561 SLC2A10 GOLGA8M CALML4 ARF4 RAB18 FAM229A TVP23A TUBA1C B3GNT5 CMBL HERC4 TEX29 NR2E1 PLEKHG1 HOXC6 TBC1D26 TCTA B3GNT9 RPAIN ZDHHC1 PHACTR3 LOC730098 ZNF34 TERT SHF CALR C1RL NT5C2 TRIP4 CYCS FGF17 ABI1 PDGFRB EVC2 SEC24D CUTC SLC4A5 KIN LMOD2 CAVIN1 APLP2 RARRES2 AFAP1L1 PSMD12 CLDN10 TMEM158 GSK3A GREB1L LOXL1 ASXL3 FAM20C TAB2 ISL2 NPPA STEAP3 CLEC2D CCNYL1 KDELR2 SEC24A SPRY2 BCAP29 FBH1 TYSND1 SLC22A7 PDPN MXI1 MAP2K3 SUMO4 CCN2 IRX2 RASL10A SLC12A7 COLGALT1 AGAP6 KAT6B MPZL3 ABHD6 RABL3 ZNF337 FREM3 TMEM214 GLCCI1 DSPP BET1L LOXL3 HSPA5 TMEM216 ACADS PLEKHA4 LRRC32 CENPC CD34 S1PR3 HYCC1 RUFY3 ATP1A1 KLHL4 AKNAD1 PARVB EIF4G1 DEDD2 SAR1B CADPS PLXND1 PARVA CHMP2A GPR157 CISD1 HEYL SUPT7L KHNYN TRIP10 SAMD4B ANKRD10 TACR1 CAVIN3 ZC4H2 ZNF485 SLC35A4 ZMYND11 BHLHE40 RHBDD2 GPI NEK6 DOK6 MSTN ZSCAN2 MYCBPAP AKR1C3 AKR7L TUSC3 ARL9 CANX POFUT1 SSC4D DENND4A CALCRL ECD APOB SPATA6L ZNF250 DPY19L3 FAHD2B LBX2 FBXO34 RBAK SMCP CRTAC1 AK4 TFRC CHD7 CASP9 MBOAT7 FOXC1 ADAMTS3 PTGR1 G6PC3 ZSCAN9 FREM2 PRKD2 FOXE1 CBR1 PICK1 STK32B SMKR1 CDC42EP3 MTFP1 CD63 VEGFA FAM219B RHOJ CLIC1 ARMC9 KRTCAP3 SLC27A3 OR51E1 OCIAD2 CCDC122 SLC31A1 ZYX ROR1 UPF3A SLC25A43 ZNF560 CIMIP5 FRY FSTL1 ADAM12 CASP3 COL8A1 NPB SERPINE1 USP49 MACROH2A2 HSPB6 SMYD3 UBE2F GIPR MT1M SMO SPRED2 NSUN6 MDH2 YIPF1 DCTD KIAA0040 CLPTM1 TTC32
